Paper: PMC12727274
Source: Rummagene, which extracts columns of genes from supplementary tables. Genes are given as human symbols even where the study used another organism, and not in the table's order.

Column: medi-104-e46532.nxml-Table_2-Gene
Genes (20): SLC2A1, PIK3CD, HIF1A, MMP2, KISS1R, CDK2, PDE3B, TOP2A, TLR4, NOS3, DPP4, PTGER3, MMP9, PIK3R1, AR, REN, MTOR, PIK3CB, AKR1C3, CFTR

Column: medi-104-e46532.nxml-Table_2-Gene_1
Genes (20): TOP1, BLM, NR1H3, CYP3A4, SCD, GSTP1, CHRNA1, CPB2, MMP1, MPO, MAPK1, NOS2, NFKB1, ITGB3, CXCR4, CPT1A, PDGFRA, EP300, SRC, CPT2

Column: medi-104-e46532.nxml-Table_2-Gene_2
Genes (20): SLC6A3, XDH, HSD17B10, CTSD, KIF11, MMP8, PLAU, GABBR2, CSNK2B, CDK5, PTPN1, MMP3, PTK2B, CACNA1H, NR1H2, MMP7, GABRB2, NFE2L2, ODC1, CDC25C

Column: medi-104-e46532.nxml-Table_2-Gene_3
Genes (20): SLC40A1, GRIK2, PLA2G4A, CES1, ARG1, AVPR1B, SLC22A4, GRIA2, P2RX7, NR1H4, PLA2G10, CYSLTR2, FBP1, CA2, ANPEP, ENPEP, CRAT, GRM1, PTGER2, HSD17B3

Column: medi-104-e46532.nxml-Table_2-Gene_4
Genes (11): PSMB1, ANG, FOLH1, GLRA1, RXFP1, DOT1L, CHRNB4, SLC1A3, APLNR, EPHX2, CNR2
